Paper: PMC10760519
Gene lists read by software from the paper's tables and supplementary files (Rummagene). Names were converted to human gene symbols, whatever the organism studied; row order is not kept.

Column: Supplemental_Tables.xlsx-Supplementary_Table_3-Gene
Caption: six offspring and the sires of her offspring to obtain complete trios (Fig. 2; **Supplemental Table S1**)
Genes (1357): A1CF ABCA4 ABCD1 ABCF1 ABI1 ABL1 ABL2 ABRAXAS1 ACE ACKR3 ACOX1 ACSL3 ACSL6 ACTL6A ACTL6B ACVR1 ACVR1B ACVR2A ADAMTS12 ADCY5 ADGRG1 ADNP AEN AFDN AFF1 AFF3 AFF4 AGO1 AHDC1 AKAP9 AKT1 AKT2 AKT3 ALDH2 ALG13 ALK ALKBH1 ALKBH2 ALKBH3 AMER1 ANK1 ANKRD11 ANO5 ANPEP ANXA6 AP1G1 AP2S1 APC APEX1 APEX2 APLF APOBEC3B APTX AR ARAF ARF1 ARHGAP26 ARHGAP35 ARHGAP5 ARHGEF10 ARHGEF10L ARHGEF12 ARHGEF9 ARID1A ARID1B ARID2 ARID5B ARNT ARPC4 ARPP21 ARRB2 ASCC3 ASIC3 ASPSCR1 ASXL1 ASXL2 ASXL3 ATF1 ATIC ATM ATN1 ATP13A1 ATP1A1 ATP1A3 ATP2B3 ATP5F1B ATP6V0A1 ATP6V1A ATP7B ATR ATRIP ATRX AUTS2 AXIN1 AXIN2 B2M B4GALT3 BABAM1 BABAM2 BAG3 BAP1 BARD1 BAX BAZ1A BCAS2 BCL10 BCL11A BCL11B BCL2 BCL2L12 BCL3 BCL6 BCL7A BCL9 BCL9L BCLAF1 BCOR BCORL1 BCR BFSP1 BIRC3 BIRC6 BLM BLTP2 BMP4 BMP5 BMPR1A BMPR2 BRAF BRCA1 BRCA2 BRCC3 BRD3 BRD4 BRIP1 BSCL2 BTG1 BTG2 BTK BTRC BUB1B CACNA1A CACNA1C CACNA1D CACNA1E CACNA1G CADM1 CALR CAMK2B CAMTA1 CAMTA2 CANT1 CARD11 CARS1 CASK CASP10 CASP3 CASP8 CASP9 CBFA2T3 CBFB CBL CBLB CBLC CBX3 CCDC6 CCNB1IP1 CCNC CCND1 CCND2 CCND3 CCNE1 CCNH CCR4 CCR7 CD209 CD274 CD28 CD74 CD79A CD79B CDC25A CDC25B CDC25C CDC5L CDC73 CDCA7L CDH1 CDH10 CDH11 CDH17 CDK12 CDK13 CDK4 CDK6 CDK7 CDK8 CDKL5 CDKN1A CDKN1B CDKN1C CDKN2A CDKN2C CDX2 CEBPA CEP131 CEP43 CEP89 CERT1 CETN2 CFAP100 CHAF1A CHAMP1 CHCHD7 CHD2 CHD3 CHD4 CHEK1 CHEK2 CHIC2 CHN1 CHST11 CIC CIITA CLCN4 CLCN7 CLIP1 CLK2 CLP1 CLTC CLTCL1 CNBD1 CNBP CNOT3 CNTNAP2 CNTRL COG4 COL1A1 COL24A1 COL2A1 COL3A1 COL6A1 COX6C CPEB3 CPO CREB1 CREB3L1 CREB3L2 CREBBP CRISP2 CRLF2 CRNKL1 CRTC1 CRTC3 CSF1R CSF3R CSMD3 CSNK2A1 CTBP1 CTCF CTNNA1 CTNNA2 CTNNB1 CTNND1 CTNND2 CUL3 CUL4A CUL4B CUL5 CUX1 CXCR2 CXCR4 CYLD CYP26B1 CYP2C8 CYSLTR2 DAG1 DAXX DCAF12L2 DCAF17 DCC DCLRE1A DCLRE1B DCLRE1C DCTN1 DDB1 DDB2 DDIT3 DDR2 DDX10 DDX23 DDX3X DDX5 DDX6 DEAF1 DEK DGCR8 DHDDS DHX30 DICER1 DIP2B DIS3L2 DKC1 DLL1 DMC1 DNA2 DNAH1 DNAH5 DNAJB1 DNM1 DNM1L DNM2 DNMT3A DNTT DPYSL5 DROSHA DUSP10 DUT DYNC1H1 DYRK1A EBF1 EBF3 ECT2L EED EEF1A2 EFTUD2 EGFR EHMT1 EID3 EIF1AX EIF2AK2 EIF3E EIF3H EIF4A2 ELANE ELF3 ELF4 ELK4 ELL ELN ELOA ELOB ELOC EME1 EME2 EMILIN1 EML4 ENDOV EP300 EPAS1 EPCAM EPHA3 EPHA7 EPPK1 EPS15 ERBB2 ERBB3 ERBB4 ERC1 ERCC1 ERCC2 ERCC3 ERCC4 ERCC5 ERCC6 ERCC8 ERF ERG ESR1 ETNK1 ETV1 ETV4 ETV5 ETV6 EWSR1 EXO1 EXO5 EXT1 EXT2 EZH2 EZR FAAP100 FAAP20 FAAP24 FAM111A FAM131B FAM135B FAM47C FAN1 FANCA FANCB FANCC FANCD2 FANCE FANCF FANCG FANCI FANCL FANCM FAP FAS FAT1 FAT3 FAT4 FBLN2 FBN1 FBXO11 FBXW7 FCGR2B FCRL4 FEN1 FES FEV FGF12 FGFR1 FGFR2 FGFR3 FGFR4 FGFRL1 FH FHIT FIP1L1 FKBP9 FLCN FLI1 FLNA FLNC FLT3 FLT4 FNBP1 FOXA1 FOXD2 FOXG1 FOXK2 FOXL2 FOXO1 FOXO3 FOXO4 FOXP1 FOXR1 FRG1 FRG2 FSTL3 FUBP1 FUS G6PC3 GABBR2 GABRA1 GABRG2 GADD45A GADD45G GAR1 GAS7 GATA1 GATA2 GATA3 GATAD2B GEN1 GFAP GLI1 GLYR1 GMPS GNA11 GNAI1 GNAO1 GNAQ GNAS GNB1 GOLGA5 GOPC GPC3 GPC5 GPHN GPRC5D GPT GRAMD2A GREM1 GRIN1 GRIN2A GRIN2B GRM3 GTF2H1 GTF2H2 GTF2H3 GTF2H4 GTF2H5 H1-4 H2AX H3-3A H3-3B H3-5 H3C2 H4C5 H4C9 HAX1 HDAC4 HDAC8 HECTD4 HECW2 HELQ HERC2 HERPUD1 HES1 HEY1 HFM1 HGF HIF1A HIP1 HIVEP2 HK1 HLA-A HLF HLTF HMGA1 HMGA2 HMGB1 HMGB2 HMGXB3 HNF1A HNF4A HNRNPA2B1 HNRNPD HOOK3 HOXA11 HOXA13 HOXA9 HOXB13 HOXC11 HOXC13 HOXD11 HOXD13 HRAS HSD17B4 HSP90AA1 HSP90AB1 HSPA12B HUS1 HUWE1 ID3 IDH1 IDH2 IFIH1 IGF2BP2 IGF2R IGH IGK IGL IKBKB IKZF1 IKZF3 IL2 IL21R IL6ST IL7R INO80 IQSEC2 IRF2BPL IRF4 IRS4 ISX ITGA3 ITGAV ITK ITPR1 ITSN1 JAK1 JAK2 JAK3 JAZF1 JUN KANSL1 KAT5 KAT6A KAT6B KAT7 KAT8 KBTBD7 KCNA1 KCNA2 KCNB1 KCNC1 KCNC3 KCNH1 KCNJ5 KCNK3 KCNK9 KCNMA1 KCNQ2 KCNQ3 KCNT1 KDM5A KDM5B KDM5C KDM6A KDR KDSR KEAP1 KIAA1549 KIF1A KIF22 KIF5B KIF5C KIT KLF4 KLF6 KLF7 KLK2 KMT2A KMT2C KMT2D KMT2E KNL1 KNSTRN KRAS KRTAP1-5 KTN1 LAMA5 LAMB1 LARP4B LAS1L LASP1 LATS1 LATS2 LCK LCP1 LEF1 LEPROTL1 LHFPL6 LIFR LIG1 LIG3 LIG4 LMBRD2 LMNA LMNB2 LMO1 LMO2 LNPEP LPP LRBA LRIG3 LRP1 LRP1B LRRK2 LSM14A LYL1 LYN LZTR1 LZTS2 MACC1 MAD2L2 MAF MAFB MAGEL2 MALT1 MAML2 MAP2K1 MAP2K2 MAP2K4 MAP3K1 MAP3K13 MAP3K7 MAP3K9 MAP4K4 MAPK1 MAPK8IP1 MAPK8IP3 MAST1 MAST4 MAX MB21D2 MBD4 MDC1 MDM2 MDM4 MECOM MECP2 MED12 MED13L MED23 MEF2C MEN1 MET MEX3B MFN2 MGMT MIDEAS MITF MLF1 MLH1 MLH3 MLLT1 MLLT10 MLLT11 MLLT3 MLLT6 MMGT1 MMS19 MN1 MNAT1 MNX1 MOBP MORC2 MORF4L1 MPG MPL MPLKIP MPRIP MRE11 MRPL40 MRTFA MSH2 MSH3 MSH6 MSI2 MSN MSS51 MTCP1 MTF2 MTOR MUC1 MUC16 MUC4 MUC5B MUS81 MUTYH MVD MYB MYC MYCL MYCN MYD88 MYG1 MYH11 MYH9 MYNN MYO5A MYOD1 MYOF N4BP2 NAA10 NAB2 NABP2 NACA NACC1 NARS1 NAV3 NBEA NBN NCKIPSD NCOA1 NCOA2 NCOA4 NCOR1 NCOR2 NDRG1 NEDD4L NEIL1 NEIL2 NEIL3 NEXMIF NF1 NF2 NFATC2 NFATC2IP NFE2L1 NFE2L2 NFE2L3 NFIA NFIB NFIX NFKB2 NFKBIE NHEJ1 NHP2 NIN NKX2-1 NOC2L NOC3L NOC4L NONO NOP10 NOTCH1 NOTCH2 NPAT NPM1 NR2F1 NR4A3 NRAS NRG1 NSD1 NSD2 NSD3 NSMCE1 NSMCE2 NSMCE3 NSMCE4A NT5C2 NTHL1 NTRK1 NTRK2 NTRK3 NUDT1 NUDT15 NUDT18 NUMA1 NUP214 NUP98 NUTM1 NUTM2A NUTM2B NUTM2D ODC1 OGG1 OGT OLIG2 OMD ORAI1 OTX2 P2RY8 PABPC1 PACS1 PACS2 PAFAH1B2 PAK4 PALB2 PALLD PARG PARP1 PARP2 PARP3 PARP4 PARPBP PATZ1 PAX2 PAX3 PAX5 PAX7 PAX8 PAXIP1 PBRM1 PBX1 PBX3 PCBP1 PCGF2 PCM1 PCNA PCSK7 PDCD1LG2 PDE4DIP PDGFB PDGFRA PDGFRB PDHA1 PELP1 PER1 PHF21A PHF6 PHOX2B PICALM PIERCE2 PIK3CA PIK3CB PIK3CG PIK3R1 PIK3R2 PIM1 PINK1 PIP5K1C PKLR PLAG1 PLAU PLCG1 PLK3 PLRG1 PLXNA1 PMEL PML PMS1 PMS2 PNKP POGZ POLA1 POLB POLD1 POLD2 POLD3 POLD4 POLE POLE2 POLE3 POLE4 POLG POLH POLI POLK POLL POLM POLN POLQ POLR1A POLR2A POM121L2 POT1 POU2AF1 POU2AF3 POU2F2 POU3F3 POU5F1 PPARG PPARGC1B PPFIBP1 PPM1D PPP1CB PPP2CA PPP2R1A PPP2R2B PPP2R5D PPP4C PPP4R1 PPP4R2 PPP4R4 PPP6C PRCC PRDM1 PRDM16 PRDM2 PREX2 PRF1 PRKACA PRKAR1A PRKAR1B PRKCB PRKD1 PRKDC PROB1 PRPF19 PRPF40B PRPF8 PRRX1 PRSS50 PRX PSIP1 PSMC5 PTCH1 PTCHD3 PTEN PTK6 PTPN11 PTPN13 PTPN6 PTPRB PTPRC PTPRD PTPRK PTPRT PURA PWWP2A PYGM QKI RAB11A RAB14 RAB27A RABEP1 RAC1 RAD1 RAD17 RAD18 RAD21 RAD23A RAD23B RAD50 RAD51 RAD51B RAD51C RAD51D RAD52 RAD54B RAD54L RAD9A RAD9B RAF1 RAG1 RAG2 RALGDS RANBP17 RANBP2 RAP1GDS1 RARA RB1 RBBP6 RBBP8 RBM10 RBM12 RBM15 RBM8A RBMXL3 RBX1 RDM1 RECQL RECQL4 RECQL5 REL RET REV1 REV3L RFC1 RFC2 RFC3 RFC4 RFC5 RFWD3 RGPD3 RGS7 RHBDF2 RHOA RHOB RHOBTB2 RHOH RHPN2 RIF1 RIPK3 RMI1 RMI2 RNF103 RNF168 RNF169 RNF213 RNF4 RNF43 RNF8 RNMT ROBO2 ROS1 RPA1 RPA2 RPA3 RPA4 RPL10 RPL11 RPL22 RPL35A RPL5 RPN1 RPS17 RPS19 RPS24 RPS7 RRM1 RRM2 RRM2B RSPO2 RSPO3 RTEL1 RUNX1 RUNX1T1 S100A7 SALL4 SAMD9 SATB1 SATB2 SBDS SCG5 SCN1A SCN2A SCN3A SCN4A SCN8A SCN9A SDC4 SDHA SDHAF2 SDHB SDHC SDHD SEPTIN5 SEPTIN6 SEPTIN9 SET SETBP1 SETD1A SETD1B SETD2 SETD5 SETDB1 SETMAR SETX SF3B1 SFPQ SFRP4 SGK1 SH2B3 SH2D1A SH3GL1 SHANK3 SHOC2 SHPRH SHROOM2 SHTN1 SIK3 SIN3A SIRPA SIX1 SIX2 SKI SLC13A2 SLC18A3 SLC24A4 SLC34A2 SLC39A6 SLC45A3 SLC66A2 SLC6A1 SLX1A SLX1B SLX4 SMAD2 SMAD3 SMAD4 SMAD7 SMARCA2 SMARCA4 SMARCAD1 SMARCB1 SMARCC1 SMARCD1 SMARCE1 SMC1A SMC3 SMC5 SMC6 SMO SMUG1 SNAP25 SND1 SNX29 SOCS1 SON SOS1 SOX11 SOX17 SOX2 SOX21 SOX4 SOX9 SP4 SPECC1 SPEN SPMAP2L SPO11 SPOP SPRED1 SPRTN SPTAN1 SPTB SPTBN2 SPTSSA SRC SRCAP SRGAP3 SRRM2 SRSF2 SRSF3 SS18 SS18L1 SSX1 SSX2 SSX4 STAG1 STAG2 STAT3 STAT5B STAT6 STIL STK11 STMN2 STRN STX11 STX1B STXBP1 STXBP2 SUFU SUZ12 SWI5 SWSAP1 SYK SYNGAP1 SYT1 TAF1 TAF15 TAL1 TAL2 TAS1R3 TBC1D16 TBL1XR1 TBR1 TBX3 TCEA1 TCF12 TCF20 TCF3 TCF4 TCF7L1 TCF7L2 TCL1A TDG TDP1 TDP2 TEC TELO2 TENT5C TERT TET1 TET2 TFAP2A TFE3 TFEB TFG TFPT TFRC TGFBR1 TGFBR2 THRAP3 TINF2 TLK2 TLR4 TLX1 TLX3 TMEM106B TMEM127 TMEM169 TMPRSS2 TMSB4X TNC TNFAIP3 TNFRSF14 TNFRSF17 TNK2 TNNC2 TNS3 TOP1 TOP3A TOP3B TOPBP1 TP53 TP53BP1 TP63 TPM3 TPM4 TPO TPR TRA TRAF7 TRB TRD TREX1 TREX2 TRG TRIM24 TRIM27 TRIM33 TRIO TRIP11 TRPM3 TRRAP TSC1 TSC2 TSHR TSHZ2 TSHZ3 TTK TTL TUBB4A TUBB4B TXNDC5 TYK2 TYMS U2AF1 U2AF2 UBE2A UBE2B UBE2N UBE2T UBE2V2 UBE3A UBR5 UBTF UIMC1 UNC13D UNG UPF1 USP1 USP11 USP44 USP6 USP8 USP9X UVSSA VAV1 VHL VPS4A VTI1A WAC WAS WDCP WDR37 WDR45 WDR48 WEE1 WFS1 WIF1 WNK2 WRAP53 WRN WRNIP1 WT1 WWTR1 XAB2 XBP1 XPA XPC XPO1 XPO7 XRCC1 XRCC2 XRCC3 XRCC4 XRCC5 XRCC6 YWHAB YWHAE YWHAG ZBTB16 ZBTB47 ZC4H2 ZCCHC8 ZEB1 ZEB2 ZFHX3 ZFP36L1 ZFP64 ZMYM2 ZMYM3 ZMYND11 ZNF148 ZNF292 ZNF331 ZNF384 ZNF429 ZNF479 ZNF521 ZNF750 ZNRF3 ZRSR2 ZSWIM7 ZSWIM8 ZYG11B

Column: Supplemental_Tables.xlsx-Supplementary_Table_4-Hugo_Symbol; Supplemental_Tables.xlsx-Supplementary_Table_4-SYMBOL
Caption: six offspring and the sires of her offspring to obtain complete trios (Fig. 2; **Supplemental Table S1**)
Genes (323): A1CF ABCA4 ACKR3 ACSL3 ADAMTS12 AFDN AFF1 AKT1 ALG13 ALK ALKBH3 ANK1 ANKRD11 ANO5 ANXA6 APC ARHGAP26 ARHGAP5 ARHGEF10 ARHGEF10L ARID1B ARID2 ARPP21 ASCC3 ASIC3 ASPSCR1 ASXL1 ASXL3 ATIC ATM ATP1A1 ATP2B3 ATP7B ATR AUTS2 AXIN2 BARD1 BCL11B BCL6 BCL9 BCL9L BCOR BCR BRCA2 BTG1 CACNA1C CACNA1D CACNA1E CACNA1G CAMK2B CAMTA1 CANT1 CASP8 CBLB CCNH CDC5L CDC73 CDH11 CDH17 CDK13 CDK4 CDKN1B CDX2 CEP89 CFAP100 CHCHD7 CIC CLCN7 CLTCL1 CNBD1 CNOT3 CNTNAP2 COL24A1 COL6A1 CRNKL1 CSMD3 CTNND2 CYSLTR2 DDR2 DDX10 DICER1 DIS3L2 DLL1 DNAH1 DNAH5 DNTT EBF3 EGFR EME2 EPAS1 EPHA3 EPHA7 EPS15 ERBB4 ERCC6 ESR1 ETV4 EXT2 FANCB FANCF FANCI FANCL FAP FAT1 FAT3 FAT4 FBLN2 FBXW7 FGF12 FGFR2 FGFR3 FGFRL1 FH FLI1 FLNA FLT4 FOXA1 FOXD2 FOXO3 FOXP1 GABBR2 GATA1 GNAI1 GPC3 GPC5 GRIN1 GRIN2A GRIN2B GRM3 HDAC4 HECW2 HFM1 HMGA1 HOXC11 HOXD13 HSD17B4 HSP90AB1 IDH2 IGF2R IL2 IL21R IL7R INO80 IRS4 ISX ITK ITPR1 KAT6A KCNC3 KCNH1 KCNJ5 KCNQ2 KDR KIAA1549 KIF1A KIF5C KIT KLF6 KLK2 KMT2C KMT2D KMT2E KTN1 LARP4B LAS1L LIG4 LPP LRBA LRIG3 LRP1 LRP1B LRRK2 MACC1 MAML2 MAP3K1 MAP3K7 MAP3K9 MAP4K4 MAPK8IP3 MAST4 MBD4 MECOM MED13L MET MGMT MN1 MNX1 MORC2 MPRIP MSH3 MSI2 MUC5B MUS81 MYB MYD88 MYH9 MYOF NAV3 NBEA NBN NCOA2 NCOA4 NCOR2 NF1 NFE2L1 NOC2L NOTCH1 NOTCH2 NRG1 NTRK1 NUMA1 NUTM1 ODC1 PALLD PARP1 PARPBP PDGFRA PIK3CA PIK3R1 PLAG1 PLCG1 PLXNA1 PML POLA1 POLD2 POLG POLI POLR1A POT1 POU2AF1 PPARGC1B PRDM16 PRDM2 PREX2 PRKDC PRPF40B PSMC5 PTCH1 PTPN13 PTPRC PTPRT QKI RAD1 RAD21 RAD51B RAG1 RAG2 RANBP17 RANBP2 RARA RET RFC1 RFC3 ROBO2 ROS1 RPS24 SAMD9 SCG5 SCN1A SCN2A SCN4A SCN9A SDHA SETBP1 SETD1B SETMAR SHANK3 SHPRH SKI SLC13A2 SLC18A3 SLC24A4 SOX11 SOX21 SOX9 SPECC1 SPEN SPRED1 SPRTN SPTB SRC SRGAP3 SRRM2 SS18L1 STX11 TAS1R3 TBC1D16 TBR1 TCF12 TCF7L2 TEC TGFBR1 TLX3 TMSB4X TNC TNFAIP3 TNFRSF14 TNK2 TNS3 TOP1 TPO TRIM24 TRIO TRIP11 TRPM3 TRRAP TSHZ3 TTK U2AF2 UBR5 VTI1A WFS1 WNK2 WRN XPC XPO7 ZEB1 ZEB2 ZFHX3 ZMYM2 ZNF148 ZNF292 ZNF521

Column: Supplemental_Tables.xlsx-Supplementary_Table_4-HGNC_ID
Caption: six offspring and the sires of her offspring to obtain complete trios (Fig. 2; **Supplemental Table S1**)
Genes (28): AXIN2 CAMTA1 CDX2 CIC COL24A1 CYSLTR2 EME2 FAT3 FOXA1 HFM1 HOXD13 KLK2 LPP MN1 MNX1 NBEA NUTM1 PDGFRA PLAG1 RAG1 RANBP2 ROS1 SLC18A3 SOX11 TAS1R3 TLX3 U2AF2 VTI1A

Column: Supplemental_Tables.xlsx-Supplementary_Table_5-Hugo_Symbol; Supplemental_Tables.xlsx-Supplementary_Table_5-SYMBOL
Caption: six offspring and the sires of her offspring to obtain complete trios (Fig. 2; **Supplemental Table S1**)
Genes (23): A1CF ARID1B ASIC3 ATP7B BRCA2 CAMK2B CDKN1B CNOT3 CTNND2 DDX10 HFM1 HSD17B4 KIAA1549 KIF1A MAP3K9 MBD4 MNX1 MPRIP MUC5B RET SETD1B SHANK3 ZNF148

Column: Supplemental_Tables.xlsx-Supplementary_Table_6-Hugo_Symbol; Supplemental_Tables.xlsx-Supplementary_Table_6-SYMBOL
Caption: six offspring and the sires of her offspring to obtain complete trios (Fig. 2; **Supplemental Table S1**)
Genes (100): A1CF ADAMTS12 ALG13 ALK ALKBH3 ANK1 ANKRD11 ANO5 ARHGAP5 ARHGEF10 ARID1B ARPP21 ASIC3 ATP7B AUTS2 AXIN2 BARD1 BCL9 BRCA2 CACNA1G CAMK2B CASP8 CDK4 CDKN1B CHCHD7 CLCN7 CNOT3 COL6A1 CRNKL1 CSMD3 CTNND2 DDR2 DDX10 DIS3L2 DLL1 DNAH5 EME2 ERCC6 FAT1 FAT3 FAT4 FBLN2 FLI1 GPC5 HDAC4 HFM1 HSD17B4 IGF2R ISX KAT6A KDR KIAA1549 KIF1A KIT KLK2 KMT2E LRP1 LRP1B LRRK2 MAP3K1 MAP3K9 MAPK8IP3 MAST4 MET MGMT MN1 MNX1 MPRIP MUC5B NCOR2 NOC2L NOTCH1 NTRK1 NUTM1 PARP1 PML POU2AF1 RAG2 RANBP2 RET ROS1 RPS24 SAMD9 SCN4A SETBP1 SETD1B SLC13A2 SOX9 SRRM2 TAS1R3 TLX3 TNC TNFAIP3 TNFRSF14 TSHZ3 U2AF2 WNK2 ZFHX3 ZNF148 ZNF292

Column: Supplemental_Tables.xlsx-Supplementary_Table_6-HGNC_ID
Caption: six offspring and the sires of her offspring to obtain complete trios (Fig. 2; **Supplemental Table S1**)
Genes (13): AXIN2 EME2 FAT3 HFM1 KLK2 MN1 MNX1 NUTM1 RANBP2 ROS1 TAS1R3 TLX3 U2AF2
